Source: Rummagene, which extracts columns of genes from supplementary tables. Genes are given as human symbols even where the study used another organism, and not in the table's order.

Genes (1320): RFX7, COQ7, DOP1A, PPP1R3C, BICDL2, MYBBP1A, ZSCAN16, HOXB7, ORC2, FASTKD1, MID1IP1, TOP2A, TRAK1, ZNF816, ZNF83, BTBD7, TBX1, ATP1B1, WDR36, CGN, NEK4, DDX3Y, SULT1A1, NUP43, RNF128, SENP7, RHPN1, ENTPD5, PAN2, HEBP2, TRMT10C, ARVCF, FANCF, TTC14, PGM2, PGBD2, ASPH, GPATCH8, GSDMB, ARHGAP11A, PERP, TSPAN6, IFT140, GATAD1, BLTP1, RAD51AP1, TFF1, LNX2, ZNF211, FGD5, PIGN, ANKRD17, PFAS, ZFP14, YTHDC2, ILF3, ZNF239, FAN1, ILDR1, CLUH, AHR, RARG, SFPQ, ZNF43, MPZL2, FRY, PATZ1, DDX11, MAST4, RTL10, FBP1, APOL1, MAP3K5, USP42, RAD52, DDX55, AIG1, STXBP3, UBE2O, ZFC3H1, SELENBP1, CEP295, CLK2, MAML3, RAB40C, PNN, SRSF2, CEP70, CA9, AGER, HEXIM1, ZNF846, PMAIP1, LPAR2, ENGASE, ANKEF1, AFDN, RBBP8NL, IMPA1, MOB1B, CBFA2T2, SLC38A2, SHROOM1, DUOX1, ZNF292, DSG2, ATXN2L, EDRF1, GPI, BCLAF1, KMT5B, WEE1, KNTC1, TMEM154, RBM39, ZBED5, NEDD4L, TCERG1, MAU2, CEP192, TOM1L2, CLCN2, OCLN, TRIM33, SSH3, THOC1, MSANTD2, USP3, SF3B1, ATXN7L2, GOLGA8A, ACOX1, WDR27, ANO8, ZNF229, ATG16L2, CORO2A, SGPP2, WDR90, KCNJ15, SERINC5, CYB5R2, BCAS1, NR2C2, WDR45B, BDH1, FBXL19, ZNF518A, ZNF33A, ACIN1, RNF19A, PFKFB4, SMAD3, PRR11, ZNF614, ERCC6L, PTCD3, HIBCH, ARID2, GPD1L, RALGAPA2, KLF3, OAS1, LPIN3, ZNF253, FABP6, ZNF436, ACOT11, PLEKHG5, ST3GAL1, CYB561D1, ALDH7A1, EHD3, FAM174B, ARHGAP27, ESPL1, SPICE1, SREBF1, CLINT1, MTERF1, GRB10, ZNF816-ZNF321P, ACADM, CITED2, SRPK1, PROSER3, ZNF10, BTAF1, BRD8, CLDN12, CHD3, HMGCS2, PPFIA1, ZNF480, PLEKHN1, PPARG, PTPRM, SYTL1, PYROXD2, BLTP2, HOXA5, PHF6, MDK, ASCC2, RLIG1, MAOA, DHRS13, ZNF823, DHX33, SLC20A1, ZNF507, SLC44A4, ZNF558, TMCO6, TMEM168, BAIAP2L1, ELF3, SHROOM2, ABCD3, SMIM15, AGR2, ISOC1, ESM1, C17orf75, CXADR, MGST2, ELMO3, RAB15, DTX4, TMBIM6, NDUFA7, ENTPD4, PRPF38B, CCNF, PLA2G6, CENPF, GRHL1, SNTB1, PKN2, ADGRL1, PRP4K, SLC67A2, CHERP, CYP3A5, ELAPOR2, ARG2, SPIRE2, KRIT1, LENG8, SGSM2, QTRT2, SCAMP5, ETNK1, KMT2E, SELENOI, RSPH3, ZFYVE16, RAD9A, VANGL2, ZNF320, THRB, DLG5, COX7C, ZNF513, EXOC7, FBXO41, IKZF2, SOX15, PEX11A, ZNF738, ZMYM1, ABCC3, HOXB3, SLC19A2, PAICS, FOXA1, ZBTB1, DGCR8, CHADL, ZNF316, POF1B, RASEF, EHHADH, GPD2, ZBTB7B, GAPDH, SLTM, NSUN6, SPATA20, RRN3, SETD5, MRNIP, B3GALNT1, DEPDC1, SPRY2, LRATD1, ZNF41, INTS6L, EML4, CLIC6, NINL, PALB2, TBC1D8, ACVR2A, ID4, ARV1, ECHDC2, JUP, F2RL1, U2SURP, WDFY3, MRPL42, MLLT6, ANKRA2, HMGCR, ARK2N, DENND4C, FUCA1, PRKCD, SPTSSB, ZNF708, ZNF100, RBM47, HES1, TRIM2, MIX23, TC2N, SLC37A2, DNAJC14, ZNF160, MDM2, TNFAIP2, ANKRD50, ZNF737, CDC42BPG, FDFT1, CHST2, FIGNL1, PAQR8, NUP153, CTTN, IP6K2, ZNF222, MBOAT1, GK5, ATG4D, ADSS1, GSTO2, SDK1, NYNRIN, MTREX, ACACA, ZNF627, RNF111, SLC7A4, CRACDL, TOPBP1, PDE8A, EZR, PRR14L, SEMA3F, RNF44, POC1B, C1orf159, TXNDC17, EIF4A1, SESN3, POGZ, C2CD5, CD46, STAP2, MAP7, HOXC13, PCGF3, ZNF512B, MMP28, SRC, ICA1, SUDS3, CCNT1, MCCC1, TFCP2L1, LLGL2, WSB1, DNAJA4, PLEK2, BTF3, HS6ST2, ZBED8L, CCDC191, VAV3, NIPAL3, SVIP, ZDHHC13, MDM4, CENPK, HR, E2F3, AP1AR, ARFGEF2, WNT7B, KRTCAP3, USF3, HS3ST1, RUNDC1, TNFRSF25, MFSD6, DAPK1, BTBD16, CNOT6, CSTA, UVSSA, SLC14A1, WIPF2, TMTC3, LNX1, DNM2, POU5F1, FAM13A, PSTPIP2, RAB25, TMEM164, SPRED2, PTPRU, MTCL1, CNKSR1, ZSWIM6, RASSF6, ST3GAL5, CLCN3, AADAT, PLA2G4F, SLC44A5, ERO1A, HS6ST1, NKTR, ZNF621, HELLS, ERBB3, MAPK13, PRR36, ZCCHC8, TUSC3, ZNF529, ASPM, HLTF, GRHL2, PGGT1B, TMEM33, CYB5A, SMN1, LARP1, XAF1, EFHC1, VSIG10, SMAD6, TNFRSF10B, THEM5, TYRO3, FANCL, ZSCAN29, BTG2, ZNF577, FANCD2, DFFB, CRAMP1, DDX17, BAZ2A, TTF2, DEPTOR, MBD1, ZNF808, ITPR3, ZNF862, TOB1, SCAP, BCOR, ZDHHC20, CMAS, PICK1, TMEM51, BHLHE41, DCUN1D1, LTN1, HK2, FOXQ1, TBC1D30, DCAF16, KLHL8, CAPS, PPIP5K1, TSPAN13, PIK3C2B, BTBD3, TNFRSF21, ATP2B1, SATB1, HOOK2, FAM199X, RGL2, ANKIB1, CCNL1, DPY19L3, MAPK6, ESCO1, FCHSD1, KCTD15, UBN2, TOP2B, NEIL1, SLC25A36, YOD1, NR2F6, ZNF780B, SRRM2, PATJ, CCAR1, AP1G2, KDM3A, USP21, HECTD1, GPATCH1, PKIA, PLEKHA6, MSH3, PAK1, ZBTB43, FAAH2, TSEN2, UFL1, RPH3AL, TRIM25, GATA2, ZBED4, THAP10, GNL3, CSAD, ACVR1B, RNF39, SUPT20H, AKAP7, CEBPA, USP53, CD2AP, PHF12, TNK1, INAVA, ENPP4, OCIAD2, ARHGEF28, ZFY, MED23, MTX2, CILK1, THEM6, ZNF354B, PIGA, CSTB, NIPAL1, SLC35E2B, GSR, DUS1L, WSB2, AKAP1, TET3, ARGLU1, HNMT, RADX, TRAF4, TJP2, KATNBL1, DNA2, NSD2, SCAMP1, ZNF326, SKA1, ZNF140, KMT2D, POLE, ZNF680, ADCY6, RAB10, NADSYN1, PABPC1, BCAT2, CUL9, DHX15, ZKSCAN1, HADH, BNIP3, CAMK1D, EPB41L1, ASF1A, NMD3, CCDC125, FLOT2, MIER3, SPOCD1, RAB11A, KCNQ1, RXRA, DQX1, LIMCH1, ATP8B1, TRPV4, MYO6, KIAA0753, ZC2HC1A, LPCAT4, PFN2, GSTP1, RAVER1, NHSL1, ALOX5, WDR72, ZNF426, TSPYL5, PTPRF, HOXB6, SLC35A3, BCKDHB, GAREM2, SLK, CCNO, MYNN, LRP5, SINHCAF, LEO1, STON2, TOB2, RFFL, NUDT12, PRDX2, TXNDC16, MON2, OGT, PLCD3, CHD6, THEM4, GRAMD1C, MAL2, ZNF682, ALS2CL, RBL2, PLEKHG6, DDI2, SH2B1, SMARCC2, TNRC6A, KHDC4, MST1R, CAT, TRAPPC8, MTX3, ENOSF1, ARID1A, CDK5R1, LONRF1, ZNF786, RREB1, MTRF1, MCRIP2, CDC14B, SEPSECS, EXOC1, PARP4, TWF1, CRKL, TRMT11, IQGAP3, PHIP, B3GNT3, GLTP, RAP1GAP2, HSPD1, YES1, VDAC1, POU2F1, ALCAM, CHD1, OVOL1, MAPK10, GFM2, ZC4H2, ZNF700, SEMA6A, SMIM22, EME2, WBP1, PLK4, SPAG5, EFS, ZMYM2, PPWD1, METAP1, NPAS2, ADNP, CASZ1, TMC4, PTK6, PANK3, ZNF317, ATP11B, SWSAP1, TRUB1, BRCA1, PRXL2A, AVL9, CYP4B1, UTP15, E2F8, ZNF24, TDG, MT-ND5, TTC8, HMGXB4, AP5M1, STK36, FAM117B, GPRC5C, CYP4F12, CCP110, PNPLA8, HSD17B2, KLF5, ZNF439, CASP8, PTGR3, MNMIP1, SLC25A35, ACAT2, BRD1, MAPK8IP3, MCTP2, ADGRF1, EPN3, PHC1, CARD6, GCLC, MAT2A, HMGN5, ZNF711, SLITRK6, SACK1F, MTMR4, CSRNP2, DLG3, ACCS, KDM3B, EVPL, SDR42E1, THOC2, PGRMC1, ZNF888, DMTF1, PPAT, CCNJ, ACADVL, B4GALNT3, PPP1R16A, CDC50B, FAM162A, NELFA, LYPLA1, SP1, SRSF1, ZNF600, KNL1, LDHB, GRB7, SBNO1, HGS, ZNF431, NPIPB15, ATXN7L3, ACER2, MYSM1, PLCH2, ZNF107, CDC7, PLXNB3, TANC2, LIMD1, ZNF217, HPGD, TOM1L1, ABHD17C, CLDN7, RAD50, TCAIM, ODF2L, TMEM181, C1orf116, EMP2, ZNF432, RIPK4, FNBP4, CDH1, SIM2, ZNF195, HAS3, OXSM, FAR1, ABHD17B, CHP1, IGSF9, PROM2, ARFGEF1, ZNF92, VSIG2, RAPGEFL1, DCLRE1A, CA12, FAM111B, ACY1, RASA2, C2orf15, MAN2A2, SH2D4A, GATA3, TMPRSS4, ARHGEF10L, EIF4A2, PLXNB1, ME3, ZNF587, AP1M2, NIPAL2, PRKCZ, SLC18B1, GABRE, PLD6, RCOR3, EHF, CARD11, RELCH, ID1, KDM4B, ST3GAL4, HOOK1, NFATC2IP, PARPBP, CEP290, PTK2, LMBRD2, SLC4A11, CENPE, NARS1, HOXB8, SMARCAD1, INTS3, HID1, IRAK2, SRSF6, DNAJC16, ALDOC, KIF21A, ZNF74, POLR3E, ZDHHC21, POM121, ZNF44, PLEKHA5, CRYZ, ZNF687, LTO1, ZNF165, BRD2, TIA1, ACBD5, ZBTB7C, NLRP1, STEAP3, IDH1, MYLIP, PIGL, HNRNPA1, MECOM, PAXBP1, GALNT7, RPL39L, SORD, SRSF11, SUGP2, DUSP6, MSI2, CAPRIN2, AQR, TLCD1, KDF1, SIDT1, SS18L1, HAUS3, SLC23A2, ETV3, LY75, DIP2A, NQO1, GPR27, TMPO, MZF1, CCDC146, GALE, TRERF1, ARL14, SLC44A3, SCRIB, POGK, SPAG4, POLI, SLC38A1, ZDHHC23, NUSAP1, TLE2, MAN2C1, PHLPP1, MFAP3L, HSPA9, CCNL2, AGAP6, HCN3, VEGFA, NFXL1, ABHD11, ZNF443, CHMP4C, NECTIN1, DUSP2, NHSL3, EFNB1, KDM5D, ALAS1, PGF, NEU3, OPLAH, PROSER1, FGFR3, SLC22A5, VIPR1, POLR1B, SEMA6C, SYPL1, B3GNT5, ZNF397, EPHB6, FAM193B, UBA6, ATP2C2, KANSL1, LRBA, MACIR, ZNF395, GDF15, NAA25, SMC4, B4GALNT4, HOXD8, MIEN1, FLVCR1, TMEM184A, RNPC3, OTULINL, MAP4K3, PRR15, C1orf210, CAMSAP3, SLC39A6, TDRP, CXXC1, DDX39B, CARMIL1, TAOK1, RNF207, ZBTB33, PLS1, NAA40, PPFIBP2, ZBTB39, PRMT6, POC5, IKBKB, CLK1, CENPV, ACSL5, LPAR3, DUSP4, GPR160, MCM3, KLHDC9, IQANK1, KHSRP, LRATD2, TM7SF2, TRIQK, GGT7, COIL, SEMA4B, GTPBP2, ZNF664, FASTKD3, TAF2, CDH26, PODXL2, SH3YL1, CTNND1, EIF1AY, GLMN, AKR1C3, NOL4L, KYNU, LCOR, VWA8, LYPD6, SGO1, REV1, FNBP1L, FAM111A, NECTIN4, TADA1, P4HTM, ZNF91, SDCBP2, ZBTB42, ARFGEF3, SCAF8, GCN1, DHFR, ZSCAN9, KNOP1, TOR4A, NRN1, SMG1, PLEKHA7, WASL, PGPEP1, NIPA1, FAM219B, RBM12B, NF1, TXLNG, PLPP2, PBRM1, TMEM63A, HSPA4, CEP44, PLIN5, CCNG1, HSP90AA1, MBTD1, ALDH6A1, OXR1, SH3GLB2, ZNF710, CCNG2, EPOR, SASS6, TMEM74B, ZNF385A, UBXN4, CRACR2B, EPOP, MTF2, PCMTD2, NOXA1, AMT, PRICKLE3, PARD6G, TMEM161B, WDR6, ARHGEF19, PABIR2, MCC, VPS13A, HECTD4, CYP4F22, CSNK1E, PRICKLE4, ZNF384, CC2D1A, ZNF506, ALDOA, HSD17B4, FAM133B, NFYA, HSD11B2, NT5C2, ANO9, CEP170B, ATP13A3, LMTK2, ZUP1, ARHGEF16, TSPAN12, ZNF770, GOLT1A, TP53INP1, SOCS7, VHL, TMEM97, ZNF654, FAM110C, PHF8, MRI1, FAAH, ZNF749, ANGPT2, MARS2, TTK, CHTF18, BRAF, ABCA5, STYK1, ZBTB11, MT-ND4L, ZNF33B, PLEKHH1, DECR1, RAI1, LRRC8B, GOLPH3L, FKBP4, FZD6, TOX3, RAB27B, RFC5, PUM2, AMACR, SAMD10, EP300, VILL, SACK1G, BEX2, EMSY, ZKSCAN8, AQP3, CAPN5, HOXB4, PLCXD1, RBM25, ZNF296, PABPC1L, ZNF440, GGT6, RASL11B, NR2C1, PTPN13, HNRNPH1, ZNF254, BUB1B, SEZ6L2, MCCC2, ZIK1, ZNF302, SFI1, ATAT1, MYO5C, TRA2A, SLC5A3, KLHL24, LOXL4, MGST1, SRCIN1, GSAP, WRN, SREK1, SLC45A3, SH3BP1, MATCAP1, CCNT2, CAPN15, MANSC1, ZNF841, ZNF692, ZNF14, CCDC57, GGA3, ULK3, IFT80, PRELID3B, BCL10, CYP4V2, UQCC1, GNAI1, TBX6, RGL3, CBR4, TRMT13, AGO4, GPR39, LBHD1, TSPAN14, NRIP1, FAT1, GABBR1, ZNF85, PPP1R26, GRIN2D, FABP5, PRPF39, THNSL1, ALG13, DHRS3, RBM41, ZNF561, MDN1, ZNF84, ZNF300, CRB3, HDAC1, TFRC, GSDME, LUC7L3, ATAD5, GOLGA8B, MEX3A, HOXB2, CYP4F11, PPP1R37, CDK18, RC3H1, HAUS6, ZNF800, SNX13, ZNF266, GAREM1, TUG1, ZNF121, PXYLP1, BRWD3, XRCC2, C4orf33, CASQ1, LRG1, AHNAK2, DEPDC1B, KIF18B, FAM234B, RPRD1A, CCDC24, ARHGAP12, CEP95, BAZ1A, ERI2, PIGZ, TCP1, KCTD6, SACK1H, KAT2A, KIF20B, ARAP3, RAB11FIP4, AFF1, GSPT2, KRR1, PTPRS, OFD1, SORL1, HOMEZ, SLC6A8, ACTL6A, CA2, ZNF224, CEACAM1, MARVELD2, ZMYND8, HOXB5, NEMF, DGKH, RSRP1, ZNF552, DBT, JARID2, ATOSA, ARID1B, ARL6IP1, RAB17, NUFIP2, CCDC14, ABCC5, GTSE1, ESRP2, KLHL23, ARHGEF11, ESRP1, FASN, TMC7, TBX3, OIP5, ZFP62, DDR1, PEX19, HEATR5B, CACNB3, AMMECR1, SPG11, TBX2, TTLL3, FRAT2, PNISR, DHX34, ABRACL, MKNK2, CELSR3, ZNF721, SLC25A10, ETV4, KIF20A, MYO5B, SYT7, GPC3, TMEM94, METTL3, KIF15, ATXN7L3B, ZNF562, ELOVL6, ZHX1, DGKA, ARHGAP32, KIFC2
Column: mmc6.xlsx-DEGs-Unnamed_4

Genes (1477): SLAIN1, SDHAF3, UBE2E3, SET, BTBD1, METTL5, PARP3, ALDH5A1, MTHFS, PFN2, NOA1, TP63, ABHD15, SNAPC5, SERINC2, HDDC3, ARV1, TMEM67, STAM, DSG2, OXA1L, TIMM8A, SLC33A1, ABCE1, ZNF680, C1orf53, DUT, CRNKL1, POC1B, TMLHE, CCDC51, NOMO3, BID, SCAF8, CYRIB, F2RL1, CHD7, RBM45, BET1, F8A1, CKAP2, ZNF429, SNX31, TAF9B, PDPK1, NKAP, RSPH3, CELSR2, CHAC2, DENND11, ZNF473, TMEM92, NSG1, INTS2, ZNF124, PTER, ISCA2, CCDC125, SERF1A, CDC42SE1, CCZ1B, SDE2, PDP2, PPDPF, CAT, CNEP1R1, FANK1, SH3YL1, LRIF1, FXN, FBXO16, VPS50, TMEM60, KRTAP5-2, PDK3, PRMT6, OPN3, TC2N, SPRTN, MRPS23, ETNK1, GTF3C2, ZFP1, ACYP2, ZNF273, PSD3, SMARCA5, KIAA1586, RAD51C, TMEM237, MDM4, NARS2, ADAM10, RAB4A, ABCD3, GTF2I, MCPH1, DENND1B, ZBTB14, DBR1, ZNF790, DERL2, ZSCAN9, RNF32, DEGS2, ASAH1, OR13A1, MLH3, TSPYL4, NIPSNAP1, FAM24B, GMPR2, DKK4, FOXQ1, NAA30, PIGP, TMEM87B, LMBRD2, TOP3B, HARS2, LGR4, DCAF1, LSM12, ZNF774, MPPED2, ZNF431, ORC3, GTF2IRD2, SMIM8, CSNK1G1, PLEKHH1, KIF16B, MR1, TESMIN, BRPF3, CCDC28A, HDAC2, EOLA1, ZNF813, ABO, CFAP44, PIK3R4, PPP4R2, OSGEPL1, NBR1, PAK6, CXADR, RNF8, DDX19B, ORC4, PKP2, TIGAR, RMND1, ANKRD11, PNPLA4, ZNF823, FA2H, MGST1, RRP1B, PLEKHF2, TMEM18, IGSF22, LACTB, KDM5B, GOPC, TULP4, USP10, YES1, TUSC3, LYPLA1, GABPA, FOXA1, PRRC2C, SSR2, BBS7, ABAT, TIPIN, PHAF1, PIK3IP1, GPD2, TCF20, H3-4, KRTCAP3, CORO2A, USP44, TBC1D3F, CNOT7, TRAF6, HOXB2, ZNF770, ZNF782, MCC, NTAN1, RPL29, ZNF616, ATP7A, BDH2, EIF5, ATOSA, CEP70, POLH, ZNF711, PDE12, CCDC50, TRMT10A, MYO6, MORN4, MMAA, ACTR8, USP40, SDHD, TMEM144, SEH1L, ITGB6, LGALS9C, BDH1, ZBTB26, LRP1B, LIN7C, ACTR6, NT5C3A, RPL26, DLG3, ZNF652, ITFG2, SLC4A5, BRWD3, SRPK2, PRORP, PIN4, KDM4D, SPATA31H1, AGL, LRBA, KANSL1L, KLF5, NOB1, ZNF564, RAB11B, RPL11, CD2AP, LMBRD1, G3BP2, VPS13A, ACTG1, COQ3, SPAST, AMDHD1, KIAA1143, MTREX, CYP20A1, MACROD2, KDF1, ANK3, CMTM4, GID8, TDP2, MZT1, NMB, RPL10A, TBC1D8B, ZNF277, FPGT, INSIG2, CSNK1G3, KBTBD6, FANCF, HOXB3, TUBGCP4, TTC22, FAM221A, C17orf58, ZNF417, MRPL44, HNRNPA1, CENPS-CORT, TFCP2L1, NDUFAF1, NCBP2, CLSTN1, YARS2, SS18, SRSF3, STEEP1, FAIM, ZNF558, PCMTD2, MMEL1, ZNF233, MRPL47, VPS54, CDC14C, NHSL3, ZNF439, ZNF772, NUP160, P4HA1, MPLKIP, TBCC, HELLS, TSPAN13, TRAPPC11, CASP7, RAD51B, CFHR4, ZNF648, THNSL1, ADGRF1, STAU2, SNX4, PHF14, GPR160, PMS2, KSR2, BCL10, ZNF830, PDCD2, RABL2B, DHRS3, ADGRV1, SNX14, PRICKLE4, PAX8, RPAP3, STAM2, UBE2Q1, MBLAC2, NUP35, STRBP, PGBD2, ZNF230, ANKRD50, LRRC40, QTRT2, KRT18, UTP14A, NSUN7, CHMP5, ODR4, SRP9, GXYLT1, EIF3J, PNPO, DYNC2LI1, INIP, CARNMT1, TRIM61, MFN1, ZC3H8, ARL6IP6, FASTKD2, SHLD1, TAS2R45, HK2, GSPT2, ZNF286A, MARVELD3, MRPS18C, ZNF181, ZNF404, RSBN1L, PLEKHA7, ZBTB39, ZNF597, NRG4, FABP6, GOSR1, MFSD6, ZUP1, BIVM, DCLRE1A, PLEK2, SNRPD1, DEPTOR, SLC2A10, SPTLC2, RTCA, MRPS33, ZNF311, ZNF610, KLHL8, WASHC2C, SRSF9, MIB1, LMAN2L, LRP4, TBC1D32, ZNF77, RFX3, TSPAN12, CCNG2, ZNF107, PGBD3, RBM26, UMPS, AGPAT3, HMGN4, RPL34, PRXL2B, ARMCX5, EFL1, SENP8, UGT1A6, SNRNP48, HMG20A, OR10H1, KDM3A, BTBD8, PSMD6, C3orf38, NDUFAF6, FAHD1, ECD, TRMT11, PALS1, ZNF561, C1orf56, SSH3, CHMP4C, ELF5, TMTC3, ATXN7L1, VWA2, VANGL2, SCOC, RPE, NPHP1, HACD2, POM121L12, C12orf60, ZMYM2, C1orf174, RTN4IP1, ARL5B, ANKRD26, COX5A, NBPF10, ADNP, TTI2, MOCS3, DDX18, RANBP6, TLE4, REM2, SDHA, PRPF6, PIK3C3, TSGA10, USP53, OLA1, DNAJB12, CENPQ, ACBD5, GPATCH2L, TIMM21, ZNF214, IWS1, CHM, PGM2, MIX23, MSRA, PROSER2, IP6K2, EPCAM, ARSG, TRRAP, DTWD2, FUBP1, CFAP263, ZFAND4, RUNDC1, RCL1, ZNF670, RPA1, EARS2, PDSS1, ZNF30, MED20, INTS13, IKZF2, OMA1, CYB5A, SOCS5, RPS18, SDR42E1, ZFYVE16, RCBTB1, GTF3C4, FBXO4, FAM222B, TBCK, CKS2, SRPK1, KIFBP, ERCC8, FBLL1, PALB2, ALG10B, ZNF816, HR, INA, KRTAP10-11, VMA22, RPS6KA6, METAP1, RPL31, SUDS3, CETN3, PPP1R3D, TMC4, CCDC138, MSH2, KPNA2, CEP41, KLHL7, ACO2, EIF2AK3, IBA57, DRC11, CIAO2A, UEVLD, HSD17B4, ZNF117, NLN, DAPK1, TMTC4, ZBTB33, SBNO1, METTL6, RBM4B, EPN3, CYB5R4, SNX18, EHHADH, MFF, MAML2, SPMIP5, CNKSR1, GET1, NCKAP5, LEO1, HS6ST2, FNBP1L, SP4, EFCAB7, NUDT21, GALNT1, ZNF285, GALC, BANF1, USP8, ALG1, ZNF547, RPP38, C4orf33, ADSS2, GLDC, CLNS1A, GALNT4, SUPT7L, PRMT9, UNC93B1, RNLS, HMGN2, DCPH1, VMA12, SLC44A3, KBTBD7, PTPN13, CYP4F3, AGA, B3GALNT1, SAMTOR, SDR39U1, IREB2, ZXDA, TMEM182, PAIP1, MGAT5, PRR15L, C2orf76, KLHL2, ZNF552, CRKL, YAE1, RHNO1, MAML1, PPIAL4A, KRTAP10-2, PSEN1, HOXB6, FBXO22, MYNN, TFDP2, TMEM25, NAT8, GNPDA2, GPATCH2, NDUFC1, DAPL1, SPINK4, LRRC8D, ZFAND6, ARFGEF3, PKP3, AGGF1, TRIM32, LRRC57, IGBP1, PREP, TP53, ABHD3, TCP1, HNRNPK, SHROOM2, PARP4, R3HDM1, MLC1, SMU1, ELAC1, ZNF605, DNAJC10, SORL1, GPRC5C, CCDC77, PCGF1, PJA1, GTF2H3, DMAC2L, FUNDC1, SLX1B, RABL2A, ACTL6A, DBT, PRPF38B, UBR7, ICE1, DPP8, SKIC8, NAGS, ZSCAN20, PPCDC, TMEM260, GFY, ZBTB18, RBM47, HEMK2, CCNJ, CARD6, PPID, PLA2G12A, GPAM, CARD11, PKM, COG8, BCKDHB, SLC44A1, PRDM10, RAD18, MCM3, ZNF70, KCTD6, ZNF2, STYK1, SYNRG, BTF3, ZNF611, ARID1B, ZNF490, FBP1, NACA, ARMCX6, METTL18, RBBP5, COIL, HSD17B12, ZNF623, TMF1, ZNF664, G2E3, EXOC6B, CSTPP1, OBI1, MYO5C, ATP5MC3, RIMS2, RNF128, PEX11B, ZMYM4, HOXB4, MOCOS, BAG1, PSMA1, CTCF, MRPL32, C5orf22, SETD9, BRD8, PATZ1, SWSAP1, MMACHC, KLHL12, SHANK2, ZNF207, SNRPF, TAF1A, NSUN3, KNOP1, CRACDL, TKFC, RNFT1, PSPC1, POLR1H, PHF12, HRH2, MAL2, RTP4, IQCK, ZNF74, DNAJC14, ZNF658, MID1IP1, SLF1, TLR3, PABIR3, STK39, LIPT1, ARL6, TCTN3, SFT2D3, PNPT1, ZNF567, KCTD21, HNF4G, ALG10, S100PBP, SF3A1, STK32A, SLC25A17, POFUT3, IPO4, SPTLC1, ZNF185, ZXDB, FAM170B, ZNF215, RPL26L1, TADA1, RCN2, DDR1, POLR2B, FADD, PSTK, EHF, PDIK1L, BZW2, ZNF709, SCRN3, UBE2K, MBIP, SHPRH, EMX2, PDE10A, NDFIP2, MAGEE1, AFMID, ALG14, ZDHHC21, DIS3, SEPHS1, FERMT1, RBMX, SIX4, RPS6, ZFY, TXNL1, ZNF493, SMIM12, MTO1, ZDHHC2, C2orf15, MTX2, GCA, CCDC121, FAM199X, HOMEZ, N4BP3, DTX3L, DOP1A, SEPSECS, MROH5, WTAP, MRPL39, ARHGEF35, NUP98, FHIT, ZNF627, METTL25, DMRTA1, GRAMD1C, ZNF75D, ACP6, MED27, TOP1MT, LRP11, GMDS, TFCP2, ASCC3, C1orf210, NDUFB4, HAS3, C9orf85, MRS2, PPIP5K1, KDM1B, QTMAN, RAB15, TAF1L, ACVR2A, ZNF138, ARHGAP12, NME1-NME2, ESCO1, TPD52, OSBPL9, CNOT2, RIOX2, MED11, CTR9, CT47A1, CNOT8, INAVA, USP15, LARS2, FGGY, LANCL2, MMS22L, SNTB2, DUSP11, SPRR2D, PRR15, PLCD3, FZD3, BPNT1, PIBF1, ABRACL, UTP15, PGAP1, PIGH, SMIM19, ITGB3BP, EHD3, RIDA, DNAAF2, CDC50B, HOMER1, CGGBP1, SLC39A10, ACAT2, SATB1, SPG21, DNAJC19, DALRD3, RCHY1, RAB14, GRPEL1, ANKRD17, TMC7, ELOVL6, PDCD7, PTGR1, FRAT1, SNX7, BCDIN3D, FBXO34, FAM174B, EXOG, ELAPOR2, ASB13, KYAT3, UBE2R2, PEX5, UGT2B7, SHQ1, IMMP1L, PMF1, RPS4X, BRCC3, DOLPP1, CFAP36, PXYLP1, PLA2G4A, UQCR10, PRKX, PEX7, LRRC3, ANXA4, QKI, SNAPIN, OXGR1, TXK, RTRAF, RPL39, MAGOHB, ATXN10, SEC23IP, HS6ST1, SPG11, TMEM177, MRPL42, EIF4B, PRR13, USP3, MAT2B, GTPBP10, RMI1, ATP8B1, THAP1, KTI12, E2F8, PHF5A, IL10RB, ZNF248, MARS2, B3GNT9, RWDD3, SLFN5, AP5M1, THUMPD1, RFESD, DCAF12, SPATA2, RBM15B, LRATD2, SIKE1, ARHGAP32, PGCKA1, TRIM5, SNX12, ASPH, CAMK1D, TPGS2, ZDHHC13, COA5, TIGD6, PIGN, CD276, SLC39A6, TRMT61B, MAD2L1BP, IRF2, ATRN, UFL1, SUPT20H, CTDSPL2, PRSS16, ZNF507, NSUN4, PSMC4, ZZZ3, DRAM2, NFS1, MAP10, TMEM203, ARHGEF19, ABITRAM, SLC26A5, ZNF566, PDXDC1, DHX37, HSD17B2, CYFIP1, GOLGA6A, EPG5, C17orf100, ZNF543, RPS15A, RANBP2, THAP10, RPS17, ZNF45, RAB18, SLC38A1, MTMR4, MSH3, MCCC2, ALKAL1, KRR1, ANXA10, BTF3L4, PHACTR4, GOLM1, CHRNA5, EXOSC1, TBCCD1, ANKRA2, LYRM7, SERF1B, BLNK, GTF2H5, TSPAN3, GDAP2, UTP18, ZNF485, ATPAF1, VWA8, SLC10A7, PPA2, DECR1, BEX5, COPB1, ZNF669, GALNT14, CNPY3, PGBD4, GFM2, RPS7, XRCC6, ZNF846, GDPD2, TMEM185B, FASTKD3, MED17, TRIP4, PCDHGB6, ATP5PB, PLS1, KBTBD3, MRAP2, KBTBD4, NMD3, GCLC, MITD1, PEDS1-UBE2V1, SURF6, NUDT19, TDRD5, AKT2, CCDC126, ZSCAN32, RBMXL1, ACVR1B, CFAP300, CCNC, DPY19L4, PRXL2A, ZMYND8, MAPK13, PRMT3, SMG8, SLC24A1, ARFIP1, RPRD1A, ZSCAN16, LYPD6, ASPHD2, CCNT2, GRHL3, ZNF704, UGT1A1, DENND4C, SLITRK6, PLBD1, NFYA, BLOC1S4, MRPL45, ZKSCAN5, ANKEF1, CLSTN3, MAP7, BAZ1A, ZNF112, TRIM73, MOSPD1, ATP11B, REPS1, HNRNPC, ZNF596, ETHE1, SLC38A9, TRIM25, ZNF436, LDAH, ASH1L, MBD5, PHKA1, IVD, OGDHL, FUCA2, CBR4, ENTPD6, UNG, STX6, STAG2, PABPC3, CNGA1, HARBI1, NAP1L1, ZNF425, ADGRG6, TRIM21, HLTF, PIK3R2, BHLHE41, FAM86B1, PARS2, ZNF416, HPS3, RALGAPA2, MMADHC, GIN1, XRN2, TEX9, COMMD8, TJP2, ZMYM6, GNG5, GPHN, NAALADL2, EFCAB6, NSMCE3, EML4, SAAL1, ASTE1, ZBTB41, XPR1, ASF1A, TUBB4B, COX15, DCUN1D1, ZNF776, DCAF15, PIR, PGK1, MEX3C, PPFIBP2, VPS35L, DHTKD1, HOXD1, PSMD10, MED28, SLC37A3, TIGD2, HENMT1, PLCE1, COX11, AQP3, TXN, ANKRD13C, ATP9A, CARMIL1, UBE3D, BTBD10, UGT2B11, ALDH4A1, ZNF254, RPL23A, PIGO, NSUN6, GOLPH3L, HES1, ZCCHC3, AFG2B, NGDN, SULT1A1, LRRC49, ATMIN, APAF1, RPIA, ATP2B1, GALNT7, SDF2, ARID2, AHCY, ZNF155, L3MBTL3, GLS2, HSPBP1, RBM41, TMEM267, LNX2, STXBP3, SINHCAF, PANX2, FBXO28, ATPSCKMT, FUT9, WDR12, TMA16, BEND5, TRIM14, SGPP2, SLC35G1, RBM11, EPB41, RPL7A, ARL6IP1, PTPRS, ZDHHC6, PCNX2, ZNF845, RAB25, MCCC1, DLD, PCP4L1, BICD1, MTNAP1, HAUS6, STN1, LARP7, TOM1L1, GPRASP3, RPP25L, TOMM20, SLC27A2, AP1AR, PSMG2, TIA1, CEP76, PPP1R3G, MBP, ATP23, BCL2L10, VPS35, PGPEP1, NDUFAF4, WNK3, PLPP2, MSI2, MED23, SNRPN, RPLP0, KDM4C, DPY19L3, ZNF121, ASB12, CCDC148, DPH6, SFT2D1, C18orf21, CPN2, GPATCH8, RNF187, NEK4, TNFSF13, ATP2C1, CPLANE1, RIPK4, MACROH2A2, METTL9, ARID4B, USP21, CCDC171, FANCL, MFAP1, PTPN9, LSM8, BBS12, PCCA, MBD2, TCAIM, FZD5, ZNF792, HYKK, NEDD1, FAM120C, PIGM, CYP4F2, LNX1, WNT7B, METTL25B, FMO5, TRIM2, PITPNA, RNPC3, PHOSPHO2, CMTR2, IFT25, NIFK, PARD3, THUMPD3, GGCX, PCTP, SPRED2, UNC80, TRIM51, CLP1, C1GALT1C1, CACUL1, PRRC1, SMARCAD1, CEP43, MANSC1, ZNF555, ZNF132, H2AC25, KIAA0232, MKRN1, EXTL2, SASS6, SH3BP2, NIF3L1, CNOT9, LAD1, NFXL1, RSL24D1, TYW5, BTRC, HYPK, GUF1, SLK, PRPSAP2, CNTRL, PRIM1, PIGF, ZNF222, SPMIP4, KATNA1, PMPCB, MOGAT2, ZWILCH, FBXL14, IKZF5, CELF1, PIK3C2A, EAPP, LAMTOR3, VPS13C, ELMO2, GTF3C3, ZDHHC20, UBA5, TOR4A, ISOC1, SAMD13, SLC30A6, RFC5, RNF208, ILDR1, ODF2L, ATP1A4, ZSCAN2, CSTF2T, TMEM14A, LCOR, ACADM, TOE1, GOLM2, ERI2, FZD6, MAGED4, NIPSNAP3A, SERAC1, GPANK1, TTC9C, PRPF40B, PRKDC, TRAM1L1, RALGDS, DNAJC16, IRS1, STON2, TMEM163, TBC1D4, BAIAP2L1, NAPEPLD, USP38, TMEM69, BCL11B, AGMO, KPNA5, LDHB, PDF, GLUD2, DHODH, MRRF, AGMAT, DDX47, CRCP, PPARG, QRSL1, E2F7, MRPS30, C1RL, CLCN3, E2F5, TSPAN6, TIFA, TBX3, FRAT2, IDH1, PTPN3, ABCC4, TM9SF1, NACA2, TFB2M, CPSF6, DTX4, GRHL2, ASXL2, ZNF81, ZBTB7C, FAM181B, FAM117B, NT5DC1, ZNF549, TMEM154, NBPF3, CCDC169, MTFMT, MRPL16, MRPL30, KLHL24, SOHLH2, RFC1, BBS10, OVCA2, PIGW, TRIM35, KIAA0930, PLPP6, ZNF184, SLX9, DNAJC11, ZNF708, PLEKHG1, ZKSCAN4, ZNF57, ATP1B1, WDR77, CEP162, SCLT1, NFE2L3, DPH5, FASTKD1, ENSA, ZNF287, AGBL2, GMNN, PPIA, TMTC2, SHH, PRIMPOL, ZNF24, CREB3L4, BCL11A, LPGAT1, PPIL2, SELENOH, TMEM17, ANAPC10, SDHAF1, ATAD1, FAAH2, LYPLAL1, PPP1R26, TMEM51, EOLA2, HCCS, TUBB8, ZNF572, CIAPIN1, RPP30, ZNRF4, EXD2, PRKCQ, DUSP6, APEX1, ZNF195, SCAMP4, MINPP1, MTMR1, SLC9A6, L3MBTL1, SAMD12, CDC40, OCIAD2
Column: mmc6.xlsx-DEGs-Unnamed_5

Genes (332): SPRED2, ZNF711, RFC5, AP5M1, ZNF254, HSD17B2, KRR1, PIGN, FANCF, VANGL2, UFL1, CDC50B, HOXB2, TRIM2, ZNF436, ZDHHC21, MYO5C, GPR160, GRAMD1C, CARD11, PRMT6, ACVR1B, ADNP, DHRS3, ANKRD50, CBR4, HES1, LDHB, RIPK4, MCM3, TMEM154, ARV1, RNF128, PRR15, UTP15, FAM199X, ZBTB33, ATP1B1, SUDS3, ZFY, HOXB3, ATP2B1, TFCP2L1, PLEK2, GALNT7, MAP7, IKZF2, ZNF507, KLHL24, SULT1A1, ZFYVE16, MTX2, PRPF38B, NFXL1, BCKDHB, NFYA, TMC7, CCNG2, SASS6, GFM2, BRD8, CCNJ, EPN3, KLHL8, RAB15, DBT, TUSC3, BTF3, BDH1, PTPRS, PHF12, SDR42E1, DSG2, ZMYM2, FAM174B, NEK4, EHD3, TSPAN13, CAMK1D, SBNO1, RUNDC1, TMTC3, ATP11B, PATZ1, BAZ1A, DLG3, DECR1, PPP1R26, METAP1, MGST1, PGBD2, USP53, ISOC1, TMEM51, RBM47, GSPT2, COIL, ACTL6A, PXYLP1, PGM2, HSD17B4, PALB2, HK2, ODF2L, GOLPH3L, ZNF431, C4orf33, NSUN6, STYK1, VPS13A, THAP10, LRBA, CCDC125, ETNK1, CORO2A, PARP4, PPIP5K1, SINHCAF, MCCC1, ZNF121, C2orf15, PFN2, DAPK1, TBX3, ILDR1, PLS1, SPG11, FZD6, DUSP6, MRPL42, GPD2, FASTKD1, ZBTB7C, FABP6, ACAT2, PLEKHH1, HOMEZ, DNAJC14, AP1AR, FBP1, MED23, CXADR, PRICKLE4, EHHADH, SEPSECS, ASF1A, MYNN, PRXL2A, ERI2, RPRD1A, MSH3, MTREX, SORL1, TIA1, ZNF770, ZUP1, HOXB6, TC2N, SH3YL1, KRTCAP3, KNOP1, POC1B, ATP8B1, TRMT11, SRPK1, MTMR4, HS6ST2, ZNF558, GCLC, INAVA, CRKL, MANSC1, TCP1, GPRC5C, MCCC2, ZDHHC20, USP3, FOXA1, TJP2, FRAT2, RBM41, DDR1, LNX1, DENND4C, ARL6IP1, STON2, CNKSR1, TMC4, SLC38A1, ZNF664, MFSD6, BAIAP2L1, HAS3, KLF5, DOP1A, CRACDL, LNX2, ZBTB39, SMARCAD1, F2RL1, TRIM25, TCAIM, TOR4A, FAM117B, MIX23, HELLS, WNT7B, DEPTOR, SLK, PLEKHA7, CARD6, MAL2, PLCD3, SSH3, MYO6, HS6ST1, CHMP4C, VWA8, CAT, SHROOM2, ZNF816, C1orf210, RAB25, HOXB4, HR, ARID2, KDM3A, EML4, HNRNPA1, CCNT2, LYPD6, TOM1L1, ZSCAN16, ZNF74, CEP70, LCOR, DCLRE1A, DNAJC16, ZNF680, FANCL, USP21, ZNF708, SCAF8, SGPP2, NHSL3, SLC44A3, IDH1, YES1, SWSAP1, HLTF, SLITRK6, MDM4, GPATCH8, LRATD2, E2F8, ATOSA, SUPT20H, FAAH2, ANKRD17, MARS2, PPFIBP2, ACBD5, THNSL1, MSI2, BRWD3, FASTKD3, RALGAPA2, OCIAD2, MCC, KDF1, DPY19L3, CD2AP, FNBP1L, ARID1B, ARHGAP12, PTPN13, SATB1, AQP3, LMBRD2, ZSCAN9, STXBP3, ZNF24, RNPC3, TSPAN12, TSPAN6, LYPLA1, PCMTD2, ESCO1, MID1IP1, ZNF823, CLCN3, B3GALNT1, ACADM, ARHGAP32, ANKRA2, MAPK13, ZNF107, ANKEF1, KCTD6, ZNF552, ZNF439, ZDHHC13, ABCD3, PPARG, ABRACL, ACVR2A, HAUS6, ELAPOR2, ASPH, LEO1, ZNF222, ZNF846, FOXQ1, EHF, ELOVL6, RSPH3, NMD3, SLC39A6, ZNF195, ZNF561, ARHGEF19, GRHL2, CYB5A, DTX4, ZMYND8, PGPEP1, BCL10, IP6K2, DCUN1D1, ZNF627, TADA1, BHLHE41
Column: mmc6.xlsx-DEGs-Unnamed_6

Paper: PMC6796540 (part 2 of 2)
